Paper: PMC3867657
Gene lists read by software from the paper's tables and supplementary files (Rummagene). Names were converted to human gene symbols, whatever the organism studied; row order is not kept.

Column: 1710-1492-9-48.nxml--Gene
Caption: genes exhibiting changes in the methylation state after 24 h culture with SEB (Table **1**)  Genes with different methylation status after stimulation with SEBENSG00000224036ENSG00000201555ENSG00000213731ENSG00000116254ENSG00000136011ENSG00000169855ENSG00000196581ENSG00000100271ENSG00000151948ENSG00000002822ENSG00000008869ENSG00000100600ENSG00000141441ENSG00000173757ENSG00000140807ENSG00000085491ENSG00000228010ENSG00000149483ENSG00000133030ENSG00000171298ENSG00000080298ENSG00000145536ENSG00000104365ENSG00000118156ENSG00000197256ENSG00000051523ENSG00000103275ENSG00000130558ENSG00000072518ENSG00000103426ENSG00000075043ENSG00000153317ENSG00000188976ENSG00000058600ENSG00000132549ENSG00000076513ENSG00000181722ENSG00000233098ENSG00000159714ENSG00000133401ENSG00000198010ENSG00000070614ENSG00000233862
Genes (37): ADAMTS16, AJAP1, ANKRD13A, ASAP1, CHD5, CORO7, CYBA, DLGAP2, GAA, GAREM1, GLT1D1, HEATR5B, IKBKB, KANK2, KCNQ2, LGMN, MAD1L1, MARK2, MPRIP, NDST1, NKD1, NOC2L, OLFM1, PDZD2, POLR3E, RFX3, ROBO1, SLC25A24, STAB2, STAT5B, TMEM138, TTLL1, UBE2I, VPS13B, ZBTB20, ZDHHC1, ZNF541

Column: 1710-1492-9-48.nxml--Ensemble_accession
Genes (37): ADAMTS16, AJAP1, ANKRD13A, ASAP1, CHD5, CORO7-PAM16, CYBA, DLGAP2, GAA, GAREM1, GLT1D1, HEATR5B, IKBKB, KANK2, KCNQ2, LGMN, MAD1L1, MARK2, MPRIP, NDST1, NKD1, NOC2L, OLFM1, PDZD2, POLR3E, RFX3, ROBO1, SLC25A24, STAB2, STAT5B, TMEM138, TTLL1, UBE2I, VPS13B, ZBTB20, ZDHHC1, ZNF541
